Paper: PMC10966608
Gene lists read by software from the paper's tables and supplementary files (Rummagene). Names were converted to human gene symbols, whatever the organism studied; row order is not kept.

Column: main.nxml-Table_2-Oncogenes_on_ecDNA
Genes (8): CCND1, DHFR, EGFR, ERBB2, FGFR1, MDM2, MYC, MYCN
